Paper: PMC12764309
Gene lists read by software from the paper's tables and supplementary files (Rummagene). Names were converted to human gene symbols, whatever the organism studied; row order is not kept.

Column: jir-18-18267.nxml-Table_3-Gene_ID
Genes (5): MMP3, TNF, IL6, AKT1, TP53
